Paper: PMC12650249
Source: Rummagene, which extracts columns of genes from supplementary tables. Genes are given as human symbols even where the study used another organism, and not in the table's order.

Column: biology-14-01539.nxml-Table_2-Gene_Name
Genes (20): STK11 ABCC10 NRIP1 MAPK7 RFNG FOXO3 ATM THSD7A RICTOR BBC3 IZUMO1R CYP3A43 HERC2 MMP16 PRKD1 MYO1A BMP10 AGMO KMT2D AKT2
